Paper: PMC13673249
Source: Rummagene, which extracts columns of genes from supplementary tables. Genes are given as human symbols even where the study used another organism, and not in the table's order.

Column: v1.xml-Table_1-gene_name
Genes (19): ADAMTS1 ADAMTS10 ADAMTS12 ADAMTS13 ADAMTS14 ADAMTS15 ADAMTS16 ADAMTS17 ADAMTS18 ADAMTS19 ADAMTS2 ADAMTS20 ADAMTS3 ADAMTS4 ADAMTS5 ADAMTS6 ADAMTS7 ADAMTS8 ADAMTS9
